Source: Rummagene, which extracts columns of genes from supplementary tables. Genes are given as human symbols even where the study used another organism, and not in the table's order.

Genes (49): PTCD1, PTCH1, PTF1A, PTGDS, PTGER2, PTGER3, PTGES, PTGES3, PTGS1, PTGS2, PTK2, PTK2B, PTPA, PTPN11, PTPN5, PTPRG, PTPRK, PTPRQ, PURA, PVR, PYCARD, PZP, QKI, QPCT, QPRT, RAB10, RAB5A, RAB7A, RAC1, RACK1, RAF1, RALYL, RAN, RAPGEF2, RAPGEF3, RAPGEF4, RASD1, RB1, RBM8A, RBP4, RCAN1, REG1A, RELA, RELN, REST, RFC3, RGCC, RGS4, RHOA
Column: pi-2025-0101-Supplementary-Material.pdf-23-PSMD9

Genes (49): PRPF8, PRPS1, PSMA2, PSMA7, PSMB5, PSMC2, PSMC5, PSMD11, PSME3, PSMG2, PTBP3, PTP4A3, PTRH2, PUM1, PXN, R3HDM1, RABEP1, RALB, RANBP9, RASAL1, RASGRP3, RBL1, RBM4B, RBPMS, RCHY1, REEP2, RER1, RFC5, RGS2, RGS9, RIMS2, RNASE4, RNF6, RNF8, RPGRIP1, RPS6KA1, RRAGA, RRAGD, RRBP1, RREB1, RYBP, S100A11, S1PR1, SAE1, SAP30, SAT1, SAV1, SC5D, SCCPDH
Column: pi-2025-0101-Supplementary-Material.pdf-23-PRKAR2B

Genes (49): HMG20B, HMGB3, HMGCL, HMGN3, HMGN4, HMGXB4, HMOX1, HNRNPA1, HNRNPC, HNRNPD, HNRNPDL, HNRNPH3, HNRNPK, HNRNPM, HNRNPR, HNRNPUL1, HOMER3, HOPX, HOXB5, HOXC4, HPCA, HPCAL4, HPRT1, HRAS, HRH4, HS1BP3, HS2ST1, HS3ST2, HSBP1, HSD17B10, HSD17B12, HSD17B7, HSF2, HSP90AA1, HSP90AB1, HSPA13, HSPA14, HSPA2, HSPA4L, HSPA5, HSPA8, HSPA9, HSPB2, HSPB8, HSPBAP1, HSPD1, HSPE1, HSPH1, IFT25
Column: pi-2025-0101-Supplementary-Material.pdf-24-HMG20A

Genes (49): ACP1, ADARB2, AGO2, ANKRD40, BDH1, CDC27, CDKN3, CEBPB, CHD9, CLMN, CNIH3, CTBP2, DCTN6, DHRS7B, DNAJB2, ELAPOR1, FCHSD2, FOXN2, H1-2, HBP1, HMBOX1, LPIN1, LSM3, MAD2L1BP, MAN2A1, MAP3K3, MRPL2, MT1M, MTMR9, MYO10, MYOT, NIPBL, PIAS2, PID1, RAPGEF3, RBM14, RHBDF2, RNF14, RRAGB, SH3BP4, SLC44A1, STS, STX12, SUSD4, TRIM37, TRIP10, TTC17, TTC31, VGLL4
Column: pi-2025-0101-Supplementary-Material.pdf-24-CTDSP1

Genes (49): RIMBP2, RIN3, RIPK1, RMDN3, RNF146, RNFT2, RNPEP, ROCK1, ROCK2, ROR1, RORA, RPN2, RPS23, RPS6, RPS6KB1, RRAS2, RSPO2, RTN3, RTN4R, RUBCN, RUNX1, RXRA, RYR3, S100A12, S100A5, S100A7, S100A9, S100B, SAA1, SAA2, SAP30L, SAR1B, SASH1, SCAF11, SCAMP1, SCARB1, SCD, SCG3, SCGN, SCIMP, SCRN1, SELL, SELP, SEMA3A, SEMA4D, SEPTIN1, SEPTIN7, SERPINA1, SERPINA3
Column: pi-2025-0101-Supplementary-Material.pdf-24-RICTOR

Genes (49): SEC11A, SELENOT, SERGEF, SEZ6L, SFRP1, SFSWAP, SLC25A1, SLC25A40, SLC25A6, SLC26A2, SLC2A13, SLC38A1, SLIT2, SMAP1, SNAPC5, SNRPD2, SNU13, SPSB1, SPTLC2, SRP19, SRPX, SSH3, STARD3, STK24, STOM, STOML1, SUN2, SUPT7L, TAC1, TACC1, TASP1, TBC1D2, TBCA, TES, TEX264, TFDP1, TGFB2, THOC5, TIGAR, TLK1, TMED2, TMEM147, TMOD1, TMPRSS3, TNFAIP3, TNFAIP8, TOR1A, TPD52L1, TPMT
Column: pi-2025-0101-Supplementary-Material.pdf-24-SDHB

Genes (49): HTN1, HTR1E, HTR2A, HTRA2, HYOU1, IARS1, ICAM1, ID3, ID4, IDE, IDH2, IDH3B, IDS, IER2, IFI16, IFIT1, IFIT5, IFITM1, IFITM2, IFNA5, IFNA7, IFNG, IFNGR1, IFNGR2, IFRD1, IFRD2, IFT74, IGF1, IGF1R, IGFBP5, IGSF6, IKBKB, IKZF4, IL10RA, IL10RB, IL11, IL13RA1, IL15, IL17RA, IL18, IL1A, IL1B, IL1R1, IL1RAPL1, IL22RA1, IL2RG, IL3, IL6, IL6R
Column: pi-2025-0101-Supplementary-Material.pdf-25-HTATIP2

Genes (49): ASXL1, AVEN, BACE2, BHLHE41, CA2, CCSER2, CDC42, CDKN2AIP, CHP1, CHST3, CMAS, CNR1, DDX25, EFNA1, ENTR1, FYCO1, GALNT11, HCLS1, HEG1, HIBCH, HIPK2, INHBB, IVNS1ABP, KDSR, KTN1, LAMB2, LETMD1, LGALS3BP, LYRM1, MACF1, MRPS30, NASP, NDRG1, PACSIN2, PARP2, PLOD3, QTMAN, RBFOX2, SCAMP2, SNRPD1, SRRM2, STAMBPL1, THYN1, TLE4, TNFRSF1B, TYK2, ZFHX2, ZNF444, ZNF652
Column: pi-2025-0101-Supplementary-Material.pdf-25-EMC1

Genes (49): ILF3, ILKAP, IMP4, INA, ING2, ING3, ING4, INPP1, INPP5K, INPPL1, INS, INSIG1, INSR, IPO5, IPO7, IQGAP1, IQGAP2, IRAK1, IRAK4, IRF3, IRF7, IRS1, IRS2, IRS4, ISCU, ISLR, ITGA1, ITGA10, ITGA6, ITGA7, ITGB1BP1, ITGB4, ITGB5, ITGB8, ITIH4, ITM2A, ITM2B, ITM2C, ITPK1, ITPKA, ITPKB, ITPKC, ITPR1, ITPR2, ITPR3, ITPRID2, ITSN1, ITSN2, KLHL27
Column: pi-2025-0101-Supplementary-Material.pdf-26-IL6ST

Genes (49): APLP2, ATP10D, ATRN, BAG3, CD81, CDK5RAP2, COQ10B, CPNE7, CSK, DENND5A, DLK2, FAM89B, FOXN3, GPN1, HOMER3, KIF17, KIF5B, KLF2, KLK7, LMNA, MCHR1, MKNK2, MOB3B, MZT2B, NCOA1, NPC1, NPC2, ORC5, PCF11, PIP5K1C, PLIN3, POP4, PPP1R16B, PRDX3, PRKAG1, PRKCD, RBM6, RHOBTB3, RPA3, RPS25, RPS6KA5, SDHC, SLC12A7, SLC67A1, SP1, SPARC, THOC7, TMEM14A, TNS2
Column: pi-2025-0101-Supplementary-Material.pdf-26-ZNHIT3

Genes (49): JAK2, JAK3, JMJD6, JPH3, JPT2, JRK, JUN, JUND, KALRN, KAT2B, KAT6A, KAT6B, KATNB1, KBTBD2, KCNAB1, KCNAB2, KCND2, KCNF1, KCNIP1, KCNJ14, KCNJ15, KCNJ3, KCNK1, KCNK10, KCNK3, KCNK5, KCNMB4, KCNN2, KCNN3, KCNQ2, KDELR2, KDM2A, KDM3A, KDM5A, KDM6A, KDSR, KHDRBS1, KHSRP, KIDINS220, KIF13B, KIF14, KIF1B, KIF2A, KIF2C, KIF3B, KIF3C, KIF5A, KIF5B, KIF5C
Column: pi-2025-0101-Supplementary-Material.pdf-27-JADE1

Genes (49): AASDHPPT, ACSF2, APEH, ARAF, ATP6AP2, ATP6V1C1, BPHL, CLDN11, CNPY3, CRBN, CUEDC1, CYLD, DCAF6, DLD, DNAJC1, DOLK, DYSF, ECHDC1, EHD2, EMC9, EMX2, FAT1, FBXL7, FGF13, GGCT, HBQ1, INPPL1, KCNIP1, KDM5B, LYL1, MAPK10, NDN, NETO2, NME5, OSBPL2, PECAM1, PIGZ, PTS, PYCR3, PYGM, RARS1, RHOC, TCEA2, TSFM, TSPYL5, TTC19, TUSC3, UCHL5, WDR7
Column: pi-2025-0101-Supplementary-Material.pdf-27-ZFYVE26

Genes (46): SPP1, SPPL2A, SPPL2C, SQSTM1, SRI, SRR, SST, SSTR2, ST18, STARD6, STH, STIM1, STIM2, STK11, STK32B, STMN1, STMN2, STOX1, STUB1, STX8, STXBP6, SUCLG2, SULT1A3, SULT2A1, SV2A, SYK, SYNJ1, SYP, SYT1, SYT11, SYVN1, TACR2, TAMM41, TARDBP, TBK1, TBP, TDRD10, TERF1, TERF2, TERT, TET1, TF, TFAM, TFCP2, TFEB, TGFB1
Column: pi-2025-0101-Supplementary-Material.pdf-27-SPON1

Genes (49): CACFD1, CACNA1C, CACNA1G, CACNG3, CALD1, CALM1, CALML5, CAPNS1, CAVIN1, CCDC92, CCK, CCL15, CCT2, CCT3, CD200, CD2BP2, CD44, CDC42EP4, CDK2AP1, CDKN2D, CEBPA, CEP15, CFAP410, CHD1, CHMP2A, CIB1, CISD1, CKB, CLIP3, CNKSR2, COL21A1, COPS7A, COPS8, COX5B, COX6A1, COX6B1, COX6C, COX7A1, COX7B, COX8A, CPM, CPQ, CRADD, CREBBP, CRMP1, CRYM, CS, CSF3, CSNK1A1
Column: pi-2025-0101-Supplementary-Material.pdf-27-C21orf62

Genes (49): KIFBP, KIT, KITLG, KL, KLC1, KLC2, KLC3, KLC4, KLF1, KLF2, KLF5, KLF7, KLF9, KLHL20, KLK13, KLK6, KMT2A, KPNA1, KPNA2, KPNA3, KPNA6, KPNB1, KRAS, KTN1, L1CAM, LAMA2, LAMA4, LAMC1, LAMP1, LAMTOR2, LAMTOR3, LAMTOR5, LANCL1, LAPTM4B, LARGE1, LARP4, LARP7, LAT2, LATS1, LDB2, LDHA, LDLR, LDLRAD4, LDLRAP1, LDOC1, LEF1, LETMD1, LGALS14, LGALS3BP
Column: pi-2025-0101-Supplementary-Material.pdf-28-KIFAP3

Genes (49): ADGRL1, AP2B1, API5, ASH2L, BAD, BST2, BTG1, C1orf115, COPS4, DUSP4, EEF1D, EFNB3, EIPR1, GARRE1, GRAMD1C, HERC5, IFITM3, KCNN3, KIAA0513, LIN7B, LRRC20, MAP2, MAPKAPK3, NINL, NME4, NPTX2, NUDT21, OAT, OXCT1, PCP4, PDE1A, PI4KB, PMP22, PRKAR1A, PSAT1, PSMD10, RMND5B, RNF24, RPS3, SAC3D1, SEC61G, SGK1, SHOC2, SMYD3, SNX6, STAM, UQCRFS1, VAMP2, WBP11
Column: pi-2025-0101-Supplementary-Material.pdf-28-JUP

Genes (48): MARK3, MARK4, MARS1, MASP1, MAST2, MAT2A, MATK, MATN2, MATR3, MAX, MAZ, MB, MBD3, MBP, MC1R, MCCC1, MCCC2, MCL1, MCM4, MCM7, MCTS1, MCU, MDH1, MDH2, ME1, ME3, MECR, MED1, MED13, MED17, MED22, MED24, MED6, MEF2A, MEF2C, MEMO1, MET, METAP1, METTL13, METTL5, MFAP1, MFF, MFN1, MGA, MGAT1, MGAT3, SAXO6, TMT1A
Column: pi-2025-0101-Supplementary-Material.pdf-30-MARK2

Genes (49): ANAPC15, ANLN, ATP11C, C1QTNF4, C21orf91, CABP1, CAMK1G, CDC34, CFI, CGREF1, CORO1A, DVL1, EPS8, FKBP8, FLVCR2, FNDC4, FXYD7, GFRA2, GGT6, GRM7, GTF3A, ITFG1, LNX1, MAGED2, MANBAL, MCAT, MRTO4, NDUFA8, NECAB2, NEK7, NRSN1, PARD3, PDCD2L, PINK1, PKM, PNMA1, PRDX6, PSD2, RAPGEFL1, SH3BGRL2, SLAIN1, SMC5, SPATS2, SPRYD3, STAR, STMN3, TLN2, TMEM205, USP11
Column: pi-2025-0101-Supplementary-Material.pdf-30-PDLIM5

Genes (49): KIF5B, KIF5C, KIFAP3, KIFBP, KL, KPNA1, KPNA6, KTN1, LAMA4, LAMTOR3, LDB2, LDHA, LDLRAP1, LETMD1, LGALS3BP, LGMN, LIFR, LIMK2, LMO4, LPAR4, LPIN1, LPP, LRP10, LRPPRC, LRRC1, LRRC8B, LSM3, LSM4, MAFB, MAGED1, MAGEL2, MAP2K2, MAP2K4, MAP3K3, MAPK14, MAPK3, MAPKAPK2, MAPRE3, MAPT, MARK1, MARK3, MASP1, MATN2, MBP, MC1R, MCM7, MCU, MDH1, MDH2
Column: pi-2025-0101-Supplementary-Material.pdf-30-KIF3C

Genes (48): ANAPC13, BEGAIN, BRINP2, C6orf136, CAMKK2, CBLN4, CCT7, CFAP47, CHST6, CLTB, CTPS1, CYC1, DDIT4L, DNMT3B, DZIP3, ELF2, FAM241B, GBP3, GLIS1, KCMF1, KCNV1, LIN37, MAML2, MTCH1, OPN3, PARP4, PARP8, QKI, RABAC1, RNF128, RNF135, RUNDC3A, SEC61A2, SEPTIN10, SHD, SMAD5, STXBP3, SYPL1, TAMALIN, TEAD1, TFCP2L1, TMEM127, TXNIP, UBE2D2, VIM, VSTM2L, WASF2, ZNF217
Column: pi-2025-0101-Supplementary-Material.pdf-31-NCDN

Genes (49): ACACB, ADGRA3, AP2A2, ATP2B3, C12orf43, C19orf53, CACNB3, CARD6, CKAP5, CLPTM1, DGAT2, DOC2A, DTX3L, GDAP1L1, GIMAP7, GPD1L, GPR22, HPRT1, HSPB3, IL6R, ITPKA, LMO4, LPP, MRPL17, MYO6, NDUFA11, NELL1, NPNT, PELI2, PLXDC2, PREX1, PRICKLE1, PTPN3, RFTN2, SCAF11, SCN3A, SCN8A, SH3GLB2, SLC25A32, SLC32A1, SLC39A12, SLC40A1, STK32C, TFAP2C, TM2D2, TMEM163, TMEM266, UNC79, VPS11
Column: pi-2025-0101-Supplementary-Material.pdf-32-EIF5A2

Genes (49): COXFA4, MUC1, MX2, MXI1, MYBPC1, MYL12B, MYO10, MYO5C, MYO6, MYOT, MYT1L, NAP1L2, NARS1, NCAM1, NDFIP1, NDRG4, NDUFA2, NDUFA7, NDUFA9, NDUFAB1, NDUFB10, NDUFB5, NDUFV1, NDUFV2, NECAB1, NECAB2, NECAB3, NECAP1, NEFH, NEK1, NEK7, NELL1, NELL2, NETO2, NFATC1, NFU1, NIPBL, NIT2, NKTR, NMB, NME4, NMNAT2, NNMT, NOS2, NR4A2, NR4A3, NRBF2, NREP, NRIP1
Column: pi-2025-0101-Supplementary-Material.pdf-32-MTX2

Genes (49): NRXN1, NSG1, NUDT11, NUPR1, OAZ2, OFD1, OGDH, OLFM1, ORC5, OSBPL11, OSGIN2, OXCT1, OXR1, P4HTM, PABPC3, PACSIN2, PAK4, PALLD, PAM, PARD3, PAX6, PBXIP1, PCP4, PCSK1, PCSK2, PDCD4, PDE1A, PDE1B, PDE2A, PDE4D, PDGFB, PDHA1, PDHB, PDIA4, PDS5B, PECAM1, PER1, PEX11B, PFDN1, PFDN2, PFDN4, PFKFB3, PFN2, PGK1, PGS1, PHC2, PHF10, PHF21A, PHLDA3
Column: pi-2025-0101-Supplementary-Material.pdf-33-NRSN2

Genes (48): MTIF2, MTMR1, MTMR11, MTMR4, MTMR9, MTOR, MTUS1, MTX2, MUC1, MUTYH, MVK, MX2, MXD1, MXD4, MXI1, MYBL1, MYBPC1, MYCN, MYL12A, MYL12B, MYLK, MYO10, MYO15B, MYO18A, MYO1A, MYO1C, MYO1E, MYO5C, MYO6, MYO9B, MYOM1, MYOT, MYRF, MYT1L, MZF1, N4BP1, NAA10, NAA35, NADK, NAE1, NAGA, NAIP, NAMPT, NAP1L1, NAP1L2, NAP1L4, NARS1, NAV2
Column: pi-2025-0101-Supplementary-Material.pdf-34-MTHFS

Genes (49): AMER2, ARHGAP17, CCDC9B, CDC123, CGGBP1, CMTM7, CNOT7, CREG2, CTBS, DCBLD1, EPHA4, EPHB6, FAM167A, GLS2, HCN1, HIP1R, IER2, LMO3, LRRTM1, MAP1B, MICAL2, MORN4, MRPL14, MRPS15, MRPS35, MYCBP2, NEGR1, NPL, OPTN, OXR1, PIP4K2C, POLR3A, PREPL, RASGRF1, RASSF8, RGS6, SCN2A, SCYL1, SLC35D2, SLIT3, SPPL2A, ST6GALNAC5, STAT5A, STK33, TIMM23, TMEM200A, YPEL5, ZNF678, ZXDC
Column: pi-2025-0101-Supplementary-Material.pdf-34-NICN1

Genes (49): PI4KB, PIAS4, PIGK, PIM1, PIP5K1C, PITPNA, PITPNB, PITPNC1, PKNOX2, PLAAT4, PLCB4, PLCG2, PLEC, PLIN3, PLK2, PLOD2, PLOD3, PLXNB2, PNISR, PNMA2, PNPLA6, POLR2K, POLR3C, POP7, PPFIA1, PPFIBP2, PPIA, PPID, PPP1R11, PPP1R15A, PPP1R1A, PPP1R2, PPP1R7, PPP2CA, PPP2CB, PRDX3, PRELP, PREP, PREPL, PRKAR1A, PRKD2, PRKX, PRPF19, PRRX1, PSAT1, PSD3, PSMA5, PSMB3, PSMB4
Column: pi-2025-0101-Supplementary-Material.pdf-34-PI4KA

Genes (49): COXFA4, COXFA4L2, NCAM1, NCAN, NCAPD2, NCAPG, NCBP2, NCK1, NCOA3, NCOR2, NCSTN, NDE1, NDEL1, NDFIP1, NDRG4, NDST1, NDUFA1, NDUFA10, NDUFA2, NDUFA3, NDUFA5, NDUFA6, NDUFA7, NDUFA8, NDUFA9, NDUFAB1, NDUFB1, NDUFB10, NDUFB11, NDUFB2, NDUFB3, NDUFB4, NDUFB5, NDUFB6, NDUFB7, NDUFB8, NDUFB9, NDUFC1, NDUFC2, NDUFS1, NDUFS2, NDUFS3, NDUFS4, NDUFS5, NDUFS6, NDUFS7, NDUFS8, NDUFV1, NDUFV2
Column: pi-2025-0101-Supplementary-Material.pdf-35-NBAS

Genes (49): ACHE, ADRB2, ALDH9A1, AMOTL2, ANKDD1A, AP3B2, ATP1A2, ATP1B1, ATP5F1A, BBOX1, BZW2, CACNB1, CADM3, CCDC50, CD2AP, CDC14A, CHCHD2, CMTM3, COL1A2, CPNE5, CXorf38, DBI, DIPK1A, EIF3K, ELAC2, HSP90AB1, HTR2A, HYOU1, ITGA6, KCNIP4, KPNA1, LRRC4C, NHS, NME7, PARP6, PITPNC1, RALGDS, RASEF, SALL1, SERPINF1, SLAMF6, SUMO1, TBPL1, TCEA3, TMEM132D, USE1, WSB2, ZHX2, ZNF423
Column: pi-2025-0101-Supplementary-Material.pdf-35-MYO5A

Genes (49): PSMC3, PSMC4, PSMD1, PSMD10, PSMD12, PSMD13, PSMD14, PSMD7, PSMD8, PSMD9, PSMG1, PSPC1, PTCH1, PTDSS1, PTGES2, PTGES3, PTGS1, PTH1R, PTMA, PTPA, PTPRK, PTPRN2, PTPRR, PTPRT, PTS, PTTG1IP, PURA, RAB11A, RAB13, RAB31, RAB3A, RAB7A, RABEPK, RAC1, RAD23B, RAD51C, RALBP1, RALGDS, RAMP1, RANGAP1, RAP1GDS1, RAPGEF4, RAPGEFL1, RARB, RARRES2, RASL12, RBBP6, RBM38, RBM6
Column: pi-2025-0101-Supplementary-Material.pdf-35-PSMB6

Genes (49): NEBL, NECAB1, NECAB2, NECAB3, NECAP1, NEDD8, NEFH, NEFL, NEFM, NEIL1, NEK1, NEK7, NEK9, NELFA, NELL1, NELL2, NETO2, NEU3, NEUROD1, NEUROD6, NF2, NFASC, NFATC1, NFATC3, NFE2L1, NFE2L3, NFIB, NFIC, NFKB1, NFKBIA, NFU1, NFX1, NFYC, NGDN, NID1, NIF3L1, NIPBL, NIPSNAP1, NIPSNAP2, NIT2, NKIRAS2, NKTR, NMB, NME1, NME2, NME3, NME4, NMNAT2, NNAT
Column: pi-2025-0101-Supplementary-Material.pdf-36-NDUFV3

Genes (49): ACBD5, ADAM11, AMT, ANXA5, CAP2, CD99, CRACDL, DIRAS1, FIBIN, FOXJ1, GABRA3, GALNT17, GPAM, HECW2, IRF2BP2, JAZF1, LARGE2, MRPS9, MX2, NDUFAF4, NRCAM, NUP42, OAZ1, PADI2, PCNX2, PDK2, PKNOX2, PLAAT3, RAB3C, RARB, RIMS1, RWDD2B, S100PBP, SEMA4F, SEMA5B, SLC25A13, SLC47A2, SMAD1, SOD1, SST, TBC1D19, TIMM17A, TMEM234, TOLLIP, TRIAP1, TRIM22, UBR3, ZMAT2, ZSCAN29
Column: pi-2025-0101-Supplementary-Material.pdf-36-SOSTDC1

Genes (49): RBPJ, RBX1, RCAN2, REEP5, REPIN1, RFX4, RGS7, RHOBTB3, RIDA, RIN3, RIT2, RNASET2, RNF14, RNF19A, RNF24, RNMT, RNPEPL1, RO60, ROCK1, ROCK2, RPL15, RPL37A, RPN2, RPS19, RPS21, RPS6KA5, RRAGC, RTN1, RTN4, RUFY1, RUNDC3A, RUSC1, S100A12, S100A6, SACS, SALL2, SAMM50, SART1, SCAMP1, SCAMP2, SCAMP3, SCG5, SCN2A, SCN3A, SCN3B, SCRIB, SDHA, SDHC, SEC61A2
Column: pi-2025-0101-Supplementary-Material.pdf-36-RBM8A

Genes (48): NNT, NOCT, NOLC1, NONO, NOP14, NOP2, NOP53, NOP56, NOS1, NOS1AP, NOS2, NOS3, NOSIP, NOTCH4, NOX1, NOX4, NPAS2, NPAS3, NPC1, NPEPPS, NPRL3, NPTN, NPY, NQO1, NR1D1, NR2C1, NR2F1, NR2F6, NR4A2, NR4A3, NRAS, NRBF2, NREP, NRG1, NRGN, NRIP1, NRN1, NRP2, NRSN2, NRXN1, NRXN2, NSDHL, NSFL1C, NSG1, NT5C, NT5E, NTRK2, NTRK3
Column: pi-2025-0101-Supplementary-Material.pdf-37-NNMT

Genes (47): AIM2, ANKRD10, APMAP, BPGM, CDCA7, CFAP53, COPS7B, CRY2, CYP2U1, DNAI4, EAF1, ETNK1, FBXO21, FOLR1, FOXD1, IQGAP2, IRF5, ITPRID2, JUNB, KCNK10, KCNQ1, LEMD3, LRRC71, LTF, MAST3, MFAP4, MTSS2, MXRA8, MYL12B, NDUFV2, PCBP2, PLEKHA4, PLPPR5, PROK2, RAVER2, RPUSD4, RSPH1, RUNDC1, SERINC2, STOX2, UXS1, VAT1L, WEE1, ZDHHC22, ZNF521, ZNF703, ZYG11B
Column: pi-2025-0101-Supplementary-Material.pdf-37-CCDC3

Genes (48): SELL, SEM1, SEMA3F, SEMA4F, SERINC3, SERPING1, SERPINI2, SERTAD3, SET, SFPQ, SFRP4, SGK1, SH3GLB2, SHC3, SHMT2, SIRT3, SIRT6, SIRT7, SLC12A5, SLC12A7, SLC14A1, SLC19A1, SLC25A12, SLC25A14, SLC25A3, SLC25A32, SLC2A9, SLC35B1, SLC35F2, SLC4A3, SLC6A8, SLC9A6, SLCO3A1, SMAD1, SMAD4, SMAD5, SMARCC1, SMARCC2, SNRK, SNRNP27, SNX10, SNX6, SOCS2, SORBS1, SOX13, SOX9, SP100, SP110
Column: pi-2025-0101-Supplementary-Material.pdf-37-SELENOP

Genes (48): NUDC, NUDT11, NUFIP1, NUMA1, NUMB, NUP153, NUP160, NUP205, NUP214, NUP43, NUP98, NUPR1, NYX, OASL, OAT, OAZ2, ODC1, OFD1, OGA, OGDH, OGG1, OGT, OLFM1, OMG, OPA1, OR2C1, ORC3, ORC5, OS9, OSBPL10, OSBPL11, OSER1, OSGIN2, OXCT1, OXR1, P4HA1, P4HTM, PABPC1, PABPC3, PABPN1, PACSIN2, PAFAH1B1, PAH, PAIP1, PAK2, PAK3, PAK4, PAK6
Column: pi-2025-0101-Supplementary-Material.pdf-38-NUCKS1

Genes (49): ABCC5, AGPAT4, ANXA2R, BMF, BTBD8, C22orf23, CC2D1B, CCDC146, CD99L2, CLXN, COX7C, CRLF1, CYB561A3, DAB2, DOP1B, DPEP2, DYNLT2, ERICH1, GIMAP8, GPR161, HOXC11, IRX3, ITPRIPL2, MAGEL2, ODAD4, OSGIN2, PCDH18, PTPN21, PVALB, PWP1, RAB13, RIOK1, RNF157, RNPS1, RPF2, RUNX3, SEC14L5, SLC30A2, SS18L1, SSC5D, STMN4, SULF2, SYT15, THOP1, TMPRSS6, TOMM34, TRIM5, WDR81, ZNF134
Column: pi-2025-0101-Supplementary-Material.pdf-38-NEK11

Genes (49): SPAG9, SPCS1, SPEN, SPG21, SPINT2, SPOP, SRD5A1, SRP54, SRPK2, SRPRA, SRRM2, SSPN, ST6GALNAC5, STAG1, STAG2, STAM, STIM1, STMN3, STS, STX1A, STXBP1, SUB1, SUCLA2, SULT4A1, SUMO1, SUMO3, SUPT4H1, SV2B, SYF2, SYN1, SYN2, SYNC, SYNGR3, SYNM, SYT5, TAF15, TAGLN3, TAOK1, TARBP1, TBL1X, TBPL1, TCEAL2, TCERG1, TCF3, TCF7L1, TCOF1, TDP2, TENT5A, TERF2IP
Column: pi-2025-0101-Supplementary-Material.pdf-38-SPAG6

Genes (46): PANK4, PANX1, PAPPA2, PAPSS1, PARD3, PARP1, PATZ1, PAWR, PAX6, PBRM1, PBXIP1, PC, PCCA, PCCB, PCDH11X, PCDH17, PCDH7, PCDH9, PCDHA9, PCLO, PCM1, PCMT1, PCNA, PCNT, PCP4, PCSK1, PCSK2, PCSK5, PDCD2, PDCD4, PDCD5, PDCL, PDE1A, PDE1B, PDE2A, PDE4B, PDE4C, PDE4D, PDE4DIP, PDGFB, PDGFRB, PDHA1, PDHB, PDHX, PDIA4, PDIA6
Column: pi-2025-0101-Supplementary-Material.pdf-39-PAM

Genes (47): BBS7, CFAP157, CFAP210, CSGALNACT1, DMRT3, DYNLT5, ETFB, FERRY3, GLRX, GPC4, GYG2, HAUS2, HIGD1A, KAT6B, KCNJ5, KCTD15, KCTD2, MAPK15, MASP1, MGAT3, MRAP, PAWR, PDYN, PKIB, PZP, RBBP6, RHPN1, RIT1, RND2, RPS6KC1, SAMD11, SCGB1D2, SERPINA5, SLAMF8, SLC45A1, ST6GALNAC3, SYNPO2, TAB2, TCTN2, TFPI2, TMIE, TUT4, UNC119B, UNC13C, YTHDF2, ZDBF2, ZNF114
Column: pi-2025-0101-Supplementary-Material.pdf-39-C11orf88

Genes (47): TGIF2, THY1, THYN1, TIMM17A, TIMM23, TJAP1, TJP2, TLE4, TMEM126B, TMEM14A, TMSB10, TNFRSF10B, TNFRSF21, TNFRSF9, TNFSF10, TNIP1, TNS3, TOB2, TOM1, TOMM20, TOMM70, TPD52, TPD52L2, TPGS2, TPI1, TRAM1, TRIB3, TRIM14, TRIM36, TRIM37, TRIM38, TRIP10, TRIP4, TRPC1, TRRAP, TSC22D4, TSPAN5, TSPAN6, TSPAN7, TSPYL1, TTBK1, TTC1, TTC3, TUBA1A, TUBA1B, TUBA4A, TUBB1
Column: pi-2025-0101-Supplementary-Material.pdf-39-TGFBR3

Genes (49): PDLIM3, PDLIM4, PDPN, PDS5B, PDSS1, PDSS2, PEBP1, PECAM1, PEG10, PEG3, PELP1, PENK, PER1, PER2, PEX1, PEX11B, PEX19, PEX3, PEX7, PFDN1, PFDN2, PFDN4, PFKFB3, PFKM, PFN2, PGAM1, PGAP6, PGC, PGK1, PGLS, PGM1, PGM3, PGRMC1, PGS1, PHC2, PHF1, PHF10, PHF20, PHF21A, PHKA2, PHLDA2, PHLDA3, PHTF1, PI4K2A, PI4KA, PI4KB, PIAS1, PIAS4, PIBF1
Column: pi-2025-0101-Supplementary-Material.pdf-40-PDLIM2

Genes (46): AGBL2, ARHGAP31, ART3, C14orf119, CABP4, CNTLN, COL6A2, DDX28, DNAI1, DROSHA, DYNC2I2, EFEMP1, EFHD2, EPOR, FBXL16, FREM3, GAPDH, HNRNPUL1, IFI6, JAML, KLHL35, LAG3, LGI1, LYG1, MAP3K19, MED15, MLLT10, PNLDC1, PRDM7, PSMD7, RAB3D, RANGAP1, RBX1, RNASE3, RUNDC3B, SEMA5A, SGCD, SLC25A53, SMIM10, SOX6, TEAD2, TMEM187, VIPAS39, WDR70, WNT7B, WWC1
Column: pi-2025-0101-Supplementary-Material.pdf-40-SLFN11

Genes (49): TUBB4A, TUBB4B, TUBG2, TXNDC9, TYK2, UBC, UBE2G1, UBE2M, UBE2N, UBXN4, UCHL3, UPF1, UQCC1, UQCR10, UQCRC2, UQCRFS1, UQCRQ, USE1, USP1, USP13, UVRAG, UXS1, VAMP2, VCAN, VDAC3, VEZF1, VGLL4, VPS11, VPS33B, WASF2, WBP11, WBP4, WDR7, WFDC1, WIF1, WNT1, WNT10B, WNT2, WNT5B, WNT7B, WWC3, WWTR1, XK, YIPF3, YPEL5, YWHAB, ZBTB10, ZBTB16, ZBTB17
Column: pi-2025-0101-Supplementary-Material.pdf-40-TUBB2A

Genes (49): PICK1, PIDD1, PIGA, PIGK, PIGP, PIK3C2B, PIK3C3, PIK3CA, PIK3CB, PIK3CD, PIK3R1, PIK3R2, PIK3R3, PIK3R4, PILRA, PIM1, PIN1, PIN4, PINK1, PIP4K2A, PIP5K1A, PIP5K1B, PIP5K1C, PITPNA, PITPNB, PITPNC1, PITRM1, PJA1, PKD1, PKN1, PKNOX2, PLA2G5, PLA2G6, PLAAT4, PLAG1, PLAGL1, PLAGL2, PLAU, PLCB1, PLCB2, PLCB3, PLCB4, PLCE1, PLCG2, PLCL1, PLCL2, PLD2, PLEC, PLG
Column: pi-2025-0101-Supplementary-Material.pdf-41-PICALM

Genes (49): ADSL, AJUBA, B3GNT6, BANF2, BCL11A, C1S, CALHM2, CAPSL, CCDC60, CFAP95, CINP, COL28A1, COX6B2, CYB5B, DEFB125, EFNB1, ELOA2, ERF, GTF3C1, HDAC7, HIF1AN, JUN, KPNA2, LRRIQ3, MAP3K6, MORN5, MYC, NAE1, NBN, NEURL1, PF4, PM20D2, PRSS37, RAD23B, RAP1GAP2, RASAL3, RIPK2, SH2D5, SLMAP, SUMF1, TMC8, TMCO4, TSPAN33, VPS72, VWA5B1, WDR37, WDR74, YPEL4, ZFP36L2
Column: pi-2025-0101-Supplementary-Material.pdf-41-PIFO

Genes (49): ALAS1, ARID2, BCAT1, CHAF1B, CHCHD6, CHGB, CP, CPLX1, DEK, DNAJC5, DNM1, EEF1A2, GLIS3, GSS, HAGH, MAL2, MEST, NPTX1, NRXN3, OSBPL6, PAK1, PLTP, POLB, PORCN, RALYL, RBP4, RPS6, SASH1, SLC17A7, SNAP91, SYP, TMEM35A, VAPB, YAP1, ZC3HAV1, ZCCHC17, ZFHX4, ZFP36L1, ZFP36L2, ZHX3, ZMYM4, ZNF148, ZNF184, ZNF24, ZNF264, ZNF268, ZNF358, ZNF444, ZNHIT3
Column: pi-2025-0101-Supplementary-Material.pdf-41-ZBTB20

Genes (49): AP2A2, C5AR1, CARTPT, CCDC50, CCR1, CDK5RAP2, CEBPB, CHST2, CLMN, CLSTN1, CMAS, CYLD, DBI, DDIT4, DNMT3B, DTNB, DUSP26, FCGR2B, FMNL2, GABRA5, GFRA2, GLS2, HTT, IFITM3, INPP5D, INPP5F, MADD, MAN2A1, MEGF10, NAPB, NPTX2, NPTXR, PCSK1N, PHGDH, PLD3, QTMAN, RAN, RAPGEF3, RSPO2, SCAF11, SERPINF1, SLC30A3, SLC40A1, SLC4A8, SPPL2A, TLN2, VIM, ZNF217, ZNF423
Column: pi-2025-0101-Supplementary-Material.pdf-42-RNFT2

Genes (49): PPP1R7, PPP1R9A, PPP2CA, PPP2CB, PPP2R1B, PPP2R2B, PPP2R5C, PPP2R5D, PPP2R5E, PPP3CA, PPP3CB, PPP3CC, PPP3R1, PPP3R2, PPP5C, PPP6R3, PPT1, PPT2, PRAF2, PRAME, PRCP, PRDM2, PRDX2, PRDX3, PRDX4, PRDX6, PRELP, PREP, PREPL, PRKAA1, PRKAR1A, PRKAR1B, PRKAR2A, PRKAR2B, PRKCB, PRKCI, PRKD2, PRKX, PRL, PRLR, PRMT1, PRMT2, PRNP, PROX1, PRP4K, PRPF19, PRPF40A, PRPF6, PRPF8
Column: pi-2025-0101-Supplementary-Material.pdf-43-PPP1R2

Genes (47): ADGB, AKNA, ANKRD28, ATG7, C7orf57, CAMLG, CD163, CREB3L4, CWF19L2, CYBRD1, DCAF12, DCAF4L2, DHRS3, DNAJC16, EFCAB7, EFHB, ELF4, ELMOD2, EPHB4, F5, HMGN5, HOXB2, ICE1, KBTBD6, KCNQ2, KIAA1586, LBH, LGALS8, MBD4, NDUFB3, NUTM1, PHF11, PKDREJ, PNMT, POMP, PRPF19, RPL37A, RSPRY1, S100A2, SELENOW, SLC20A1, TMEM39B, TRIM14, TXNDC16, ZBTB10, ZC2HC1C, ZNF813
Column: pi-2025-0101-Supplementary-Material.pdf-43-PRSS50

Genes (49): ACADVL, ANKS1B, B3GAT1, BCAS3, C3, CD48, CDK18, CNTN2, COBL, CPLX2, CRYAB, CSF1R, CTH, CYB561, DAOA, DIP2C, DLG4, DROSHA, ERBB2, FUS, GAS6, HEBP1, HMGA1, IL12A, IL1R2, IL7, ITGB1, KCTD2, LHFPL2, LTF, MCOLN1, ME2, MECP2, MFGE8, NBN, NQO2, PDYN, RAB5A, RGCC, ROR1, SETX, SOD1, SPP1, SQSTM1, TERF2, TYROBP, UBE2H, VAT1L, ZNF329
Column: pi-2025-0101-Supplementary-Material.pdf-43-BZW2

Genes (49): PRRX1, PSAT1, PSD3, PSD4, PSEN1, PSEN2, PSENEN, PSG3, PSKH1, PSMA1, PSMA2, PSMA3, PSMA4, PSMA5, PSMA6, PSMA7, PSMA8, PSMB1, PSMB2, PSMB3, PSMB4, PSMB5, PSMB6, PSMB7, PSMC1, PSMC2, PSMC3, PSMC3IP, PSMC4, PSMC5, PSMC6, PSMD1, PSMD10, PSMD11, PSMD12, PSMD13, PSMD14, PSMD2, PSMD3, PSMD4, PSMD6, PSMD7, PSMD8, PSMD9, PSME3, PSME4, PSMF1, PSMG1, PSMG2
Column: pi-2025-0101-Supplementary-Material.pdf-44-PRPS1

Genes (48): ADH1B, ALPK1, ATN1, ATP5PO, BEX2, BHLHE40, CCDC80, CCDC9, CWF19L1, DGCR2, DNAH10, EGF, ELAVL1, FCGRT, GLOD4, GPR183, GUCA1B, HHEX, HNRNPA1L2, IL20RA, KIAA0232, LCP2, MAGI3, MAP3K1, MPZL1, MTMR3, MYL3, NECTIN4, NMB, OLFML2A, OR51I1, OR5I1, PTPRCAP, RNF139, RPL7L1, SCAMP3, SEL1L3, SERBP1, SLC25A22, SRPX2, SRSF11, SRSF6, TAF4B, THSD4, UBN2, WFDC12, ZMYND10, ZNF385C
Column: pi-2025-0101-Supplementary-Material.pdf-44-TTC29

Genes (49): ABI3, ADAMTS20, ADAR, ADCYAP1, AKAP5, APCS, ARC, ASS1, ATG5, BAIAP2, BAX, BMI1, CASP1, CIAO1, CISD2, CNTN4, CXCL16, DISC1, EGR1, FAAH, GABRG3, GPC1, HNMT, HP, HSD3B2, LRIG1, LY6H, MRE11, MS4A1, MYO16, NCF2, NOTCH1, NXN, PEMT, PIGQ, PLA2G3, PLCD1, PLEKHG1, RICTOR, SELP, SLC8A1, SP2, SPARCL1, TDRD10, TGFBR2, TLR5, TNFAIP6, VGF, ZPBP
Column: pi-2025-0101-Supplementary-Material.pdf-44-KIR2DL5A

Genes (48): PTBP1, PTBP3, PTCH1, PTCRA, PTDSS1, PTDSS2, PTEN, PTGDR2, PTGER4, PTGES2, PTGES3, PTGIS, PTGS1, PTGS2, PTH1R, PTH2R, PTK2B, PTMA, PTN, PTP4A2, PTP4A3, PTPA, PTPRE, PTPRF, PTPRH, PTPRK, PTPRN2, PTPRR, PTPRT, PTRH2, PTS, PTTG1IP, PTX3, PUM1, PUM2, PURA, PXN, PZP, QARS1, QKI, QPCT, R3HDM1, RAB11A, RAB11B, RAB13, RAB1B, RAB22A, RAB2A
Column: pi-2025-0101-Supplementary-Material.pdf-45-PSPC1

Genes (47): ALDH18A1, BRI3BP, C5orf46, C6orf52, CAMK1, CBX6, CCDC13, CCDC40, CD58, CNGA3, CXCL8, DNAAF3, FOXO3, FUT6, GALNT3, GAREM2, GOLM2, GPR25, HIPK3, HIPK4, HKDC1, IL15, IL1R2, ISYNA1, KDM2B, MAK, MARCHF11, MEDAG, MRPS11, NLGN4Y, PAQR7, PDXK, PLP2, PRB3, PRR13, RBM12B, RGS18, RHOD, SBF1, SELPLG, SOCS1, SPATA4, SPHK1, TNFRSF9, VMA22, VPS25, WDR11
Column: pi-2025-0101-Supplementary-Material.pdf-45-C5orf56

Paper: PMC12198892 (part 2 of 3)
